Paper: PMC8117598
Gene lists read by software from the paper's tables and supplementary files (Rummagene). Names were converted to human gene symbols, whatever the organism studied; row order is not kept.

Column: 40104_2021_Article_583.nxml--Gene
Caption: Kit (iNtRON, Seongnam, Korea). Amplifications were performed using the transgene-specific primers listed in Table **1**  Primer sets used for PCR and qPCRFUW-TetO-pMYOD1 (ExoMYOD1)REndoMYOD1PAX7MYF5MYOGMHCpACTBGAPDH
Genes (5): GAPDH HLA-C MYF5 MYOG PAX7
